Paper: PMC9247093
Source: Rummagene, which extracts columns of genes from supplementary tables. Genes are given as human symbols even where the study used another organism, and not in the table's order.

Column: 41467_2022_Article_30931.nxml--Nearest_gene
Caption: sex-combined and sex-stratified groups using BOLT-LMM. After genotyping quality control, we tested associations with **1**  Forty-two newly-identified locus-trait associations in this studyMAML2DNAH10NCOR2LINC01101GPR158LOC102724265ARHGEF3CACNA1SLINC01230DMRT2MIR6085SOCS3ATP1A1LOC101929488COLEC11NYAP2DLG1OSMR-AS1FGFR2TACR3LINC01732COBLL1NFE2L2ID4CDCA2ARID5BXPO1SPPL3SERPINA1UHMK1DPP10HLA-DOALINC01948GSCLINC00917
Genes (26): ARHGEF3, ARID5B, ATP1A1, CACNA1S, CDCA2, COBLL1, COLEC11, DLG1, DMRT2, DNAH10, DPP10, FGFR2, GPR158, GSC, HLA-DOA, ID4, MAML2, NCOR2, NFE2L2, NYAP2, SERPINA1, SOCS3, SPPL3, TACR3, UHMK1, XPO1

Column: 41467_2022_30931_MOESM4_ESM.xlsx-Supplementary_Data_3-Unnamed_10; 41467_2022_30931_MOESM4_ESM.xlsx-Supplementary_Data_4-Unnamed_11
Caption: using a deep learning model trained on body MRI imaging, as previously described (Fig. **1**)  Supplementary Data 1-22
Genes (116): ABCA1, ACVR1C, ADAMTSL3, ADCY3, AMBRA1, ARHGEF3, ARID5B, ATP1A1, BAIAP2L2, BRD2, C22orf31, CACNA1S, CCDC92, CDCA2, CEBPA, CEBPG, CENPW, CLIP1, CMIP, COBLL1, COLEC11, CPA1, CPEB4, CPLX1, DLG1, DLG4, DMRT2, DNAH10, DNAJC27, DPP10, EBF2, EFR3B, EXOG, EYA1, FAM13A, FGF2, FGF21, FGFR2, FST, FTO, GPR158, GSC, GTF2H3, H4C5, H6PD, HLA-B, HLA-C, HLA-DMB, HLA-DOA, HLA-DQB1, HLA-DRB5, HMGA1, HOXC12, HOXC13, ID4, IP6K1, ITPR2, JAZF1, KAT5, KIF9, KLF14, KNTC1, LIN28B, LY86, LZTS3, MAFB, MAFF, MAML2, MASP2, MTMR11, MTOR, NCOA7, NCOR2, NFE2L2, NKX2-6, NYAP2, OPTC, PDCL2, PDE4C, PDGFC, PEMT, PEPD, PIK3C2B, PLCB3, PLXND1, PNKD, PPARG, PRKAG3, PRR5L, RSPO3, SCN4A, SERPINA1, SETBP1, SETD2, SHBG, SLC22A3, SLC2A4, SLC44A1, SMIM20, SMIM29, SNRPC, SOCS3, SPPL3, SSPN, TACR3, TBX15, TFAP2B, TSBP1, TULP1, UHMK1, VEGFA, VEGFB, XPO1, XYLB, ZC3H11B, ZNF664

Column: 41467_2022_30931_MOESM4_ESM.xlsx-Supplementary_Data_7-Supplementary_Data_7_GFATadj_clustering_results; 41467_2022_30931_MOESM4_ESM.xlsx-Supplementary_Data_9-Supplementary_Data_9_GFATadj_clustering_results_including_VATadj_and_ASATadj
Caption: using a deep learning model trained on body MRI imaging, as previously described (Fig. **1**)  Supplementary Data 1-22
Genes (78): ABCA1, ACVR1C, C22orf31, CACNA1S, CCDC92, CDCA2, CEBPA, CMIP, COBLL1, COLEC11, CPA1, CPEB4, CPLX1, DLG1, DMRT2, DNAH10, DNAJC27, DPP10, EBF2, EXOG, EYA1, FAM13A, FGF2, FGFR2, GSC, GTF2H3, H6PD, HLA-B, HLA-DOA, HLA-DQB1, HLA-DRB5, HMGA1, HOXC13, IP6K1, ITPR2, KAT5, KIF9, KNTC1, LIN28B, LY86, LZTS3, MAFB, MAFF, MAML2, MTMR11, MTOR, NCOA7, NCOR2, NKX2-6, NYAP2, OPTC, PDCL2, PDGFC, PEMT, PEPD, PLCB3, PLXND1, PNKD, PPARG, PRR5L, RSPO3, SCN4A, SERPINA1, SETBP1, SHBG, SLC22A3, SLC44A1, SMIM20, SMIM29, SNRPC, SPPL3, SSPN, TACR3, TBX15, UHMK1, VEGFA, ZC3H11B, ZNF664

Column: 41467_2022_30931_MOESM4_ESM.xlsx-Supplementary_Data_8-Supplementary_Data_8_GFAT_clustering_results
Caption: using a deep learning model trained on body MRI imaging, as previously described (Fig. **1**)  Supplementary Data 1-22
Genes (62): ABCA1, ACVR1C, BAIAP2L2, C22orf31, COBLL1, COLEC11, CPEB4, CPLX1, DLG1, DMRT2, DNAH10, DNAJC27, EYA1, FAM13A, FGF2, FGF21, FGFR2, FTO, GSC, GTF2H3, H4C5, H6PD, HLA-B, HLA-DRB5, HOXC12, IP6K1, ITPR2, KAT5, KIF9, KLF14, KNTC1, LY86, LZTS3, MAFB, MAML2, MTMR11, MTOR, NCOR2, NYAP2, PDCL2, PDE4C, PDGFC, PEMT, PEPD, PLCB3, PLXND1, PPARG, RSPO3, SERPINA1, SHBG, SLC22A3, SLC44A1, SMIM20, SMIM29, SNRPC, SSPN, TBX15, TFAP2B, TULP1, VEGFA, ZC3H11B, ZNF664

Column: 41467_2022_30931_MOESM4_ESM.xlsx-Supplementary_Data_10-Unnamed_17
Caption: using a deep learning model trained on body MRI imaging, as previously described (Fig. **1**)  Supplementary Data 1-22
Genes (103): ABCA1, ACVR1C, ADAMTSL3, ADCY3, AMBRA1, ARHGEF3, ARID5B, ATP1A1, BRD2, C22orf31, CACNA1S, CCDC92, CDCA2, CEBPA, CEBPG, CENPW, CLIP1, CMIP, COBLL1, COLEC11, CPA1, CPEB4, DLG1, DMRT2, DNAH10, DNAJC27, DPP10, EBF2, EFR3B, EXOG, EYA1, FAM13A, FGF2, FGFR2, FST, FTO, GPR158, GSC, GTF2H3, H6PD, HLA-B, HLA-C, HLA-DMB, HLA-DOA, HLA-DQB1, HLA-DRB5, HOXC12, HOXC13, ID4, IP6K1, ITPR2, JAZF1, KAT5, KIF9, KLF14, KNTC1, LIN28B, LY86, MAFB, MAFF, MASP2, MTMR11, MTOR, NCOA7, NFE2L2, NKX2-6, NYAP2, OPTC, PDCL2, PDE4C, PDGFC, PEMT, PEPD, PIK3C2B, PLCB3, PLXND1, PNKD, PPARG, PRKAG3, PRR5L, RSPO3, SCN4A, SERPINA1, SETBP1, SETD2, SHBG, SLC2A4, SLC44A1, SMIM20, SMIM29, SOCS3, SPPL3, SSPN, TACR3, TBX15, TSBP1, UHMK1, VEGFA, VEGFB, XPO1, XYLB, ZC3H11B, ZNF664

Column: 41467_2022_30931_MOESM4_ESM.xlsx-Supplementary_Data_11-Unnamed_18
Caption: using a deep learning model trained on body MRI imaging, as previously described (Fig. **1**)  Supplementary Data 1-22
Genes (263): ABCA1, ABHD15, ABHD5, ABLIM3, ABTB1, ACVR1C, ADAM17, ADAMTS10, ADAMTS6, ADAMTS7, ADAMTS9, ADGRD1, AFF3, AFG2A, AIFM2, ALG9, ANAPC10, ANAPC2, ANXA5, APOC1, ARID4A, ARID5B, ARL15, ARPP21, ASPSCR1, ASRGL1, ASTN2, ASZ1, ATAD2B, ATG7, AUH, BCKDHB, BCL2, BCL2L11, BICD2, BMAL2, C1QTNF3, C1QTNF7, C8orf34, CABLES1, CALCR, CALCRL, CAVIN1, CD79B, CDC42EP3, CDCA2, CDKAL1, CFL2, CIITA, CLOCK, CMIP, CMSS1, CNTLN, COBLL1, COL11A1, COL14A1, COL15A1, COL24A1, COL4A1, COL4A2, COL5A3, COL6A2, COP1, CPEB4, CPED1, CRADD, CRISPLD1, CUX1, CYBRD1, CYP19A1, CYTL1, DCST2, DGKB, DGKQ, DLEU7, DNAH17, DNAJA3, DNM3, DOT1L, DSTYK, DTNB, DYM, E2F2, EBF1, EBF2, EEF1B2, ELL, EMX2, EPB41L4B, EPC1, EYA1, EYA2, EYA4, FAF1, FAM13A, FANCL, FFAR4, FGF1, FGFR4, FKBP4, FN1, FNDC3B, GIPR, GPCPD1, GRB10, GRB2, H6PD, HDGFL1, HHEX, HMGXB4, HOMEZ, HSPA4, IGF2BP2, IGFBP3, IL17RD, INSR, IPO8, IQCH, IRX1, ITGA9, ITGB8, ITPR2, JAZF1, JUND, KCNJ2, KDM3B, KIZ, KLF13, KLF14, L3MBTL3, LAMA4, LAMB1, LITAF, LMX1A, LONRF1, LOXL1, LRMDA, LTBP2, LY86, LYSMD4, MAFB, MAPKBP1, MAU2, MECOM, MEIS1, MEIS2, MFAP2, MKX, MLXIPL, MMP16, MRAS, MYO3B, NAV3, NEK4, NFIX, NID2, NKX2-6, NOG, NPR3, NR5A2, NRP1, NUCB2, PALM2AKAP2, PAM, PAPPA2, PBX1, PCK1, PCNX1, PEMT, PEPD, PHC1, PLCE1, PLXND1, PNKD, PNPLA2, PPARG, PPP2R5A, PPP3R1, PRAG1, PRIM1, PRR5L, PRUNE1, PSMB10, PTCH1, PTHLH, PTPRG, QTRT1, RAB28, RAD51B, RAPGEF3, RAPGEF6, RAPSN, RBL2, RBPJ, RFX4, RFX7, RNF185, ROBO1, ROCK2, RPS6KA5, RRAS2, RREB1, RSBN1L, RSPO3, SBF2, SCEL, SEMA3C, SEMA3D, SERPINE2, SETBP1, SH3PXD2B, SHBG, SIPA1, SLC22A3, SLC35F5, SLC38A9, SLC39A8, SMAD2, SMAD6, SMIM2, SMIM20, SPOUT1, SRPK2, SSC5D, STC1, STX7, SYT10, TANK, TBC1D22A, TCF15, TCF7L2, TET2, TFAP4, TFEB, THADA, TLCD2, TMEM100, TNFAIP8, TOP1, TRIB1, TRIM24, TRIM63, TRIM8, TSHZ2, UBALD2, UQCC1, USP3, VANGL2, VEGFA, VEGFB, WDR11, WNT4, WSCD2, ZFAT, ZFP64, ZMIZ1, ZNF268, ZNF423, ZNF664, ZNF678, ZNF75A, ZNRF3, ZZEF1

Column: 41467_2022_30931_MOESM4_ESM.xlsx-Supplementary_Data_12-Unnamed_10
Caption: using a deep learning model trained on body MRI imaging, as previously described (Fig. **1**)  Supplementary Data 1-22
Genes (13): C22orf31, CDCA2, DMRT2, DNAH10, DNAJC27, EBF2, ID4, PEPD, PNKD, PPARG, RSPO3, SETBP1, VEGFA

Column: 41467_2022_30931_MOESM4_ESM.xlsx-Supplementary_Data_22-Unnamed_19
Caption: using a deep learning model trained on body MRI imaging, as previously described (Fig. **1**)  Supplementary Data 1-22
Genes (81): ABCA1, ADAMTSL3, AMBRA1, ARHGEF3, ATP1A1, BRD2, CACNA1S, CCDC92, CDCA2, CEBPA, CEBPG, CENPW, CLIP1, CMIP, COBLL1, COLEC11, CPA1, CPEB4, DLG1, DMRT2, DNAH10, EBF2, EXOG, EYA1, FAM13A, FGF2, FGFR2, FST, GPR158, GTF2H3, H6PD, HLA-B, HLA-DQB1, HLA-DRB5, HOXC12, HOXC13, ITPR2, JAZF1, KAT5, KIF9, KLF14, KNTC1, LIN28B, LY86, MAFB, MAFF, MASP2, MTMR11, MTOR, NCOA7, NKX2-6, NYAP2, OPTC, PDCL2, PDE4C, PDGFC, PEMT, PEPD, PIK3C2B, PLCB3, PLXND1, PNKD, PPARG, PRKAG3, PRR5L, RSPO3, SCN4A, SETD2, SHBG, SLC44A1, SMIM20, SMIM29, SOCS3, SSPN, TACR3, TBX15, VEGFA, VEGFB, XYLB, ZC3H11B, ZNF664
